Paper: PMC7936716
Source: Rummagene, which extracts columns of genes from supplementary tables. Genes are given as human symbols even where the study used another organism, and not in the table's order.

Column: ott-14-1581.nxml--Genes
Caption: HER2 amplification and the abundance of R157W mutations were decreased compared with previous results (**Table 2**)  NGS Results Detected Before and After Treatment with Pyrotinib and CapecitabineVariationsHER2TP53ESR1BRCA1BRCA2
Genes (5): BRCA1, BRCA2, ERBB2, ESR1, TP53
